Source: Rummagene, which extracts columns of genes from supplementary tables. Genes are given as human symbols even where the study used another organism, and not in the table's order.

Genes (10): CCL2, CD163, CD80, COL27A1, GAPDH, GLI3, MRC2, SEMA5A, SERPINE1, SLFNL1
Column: 41420_2025_2748_MOESM1_ESM.docx-0-Gene

Paper: PMC12603228
